Paper: PMC5498659 (part 1 of 2)
Gene lists read by software from the paper's tables and supplementary files (Rummagene). Names were converted to human gene symbols, whatever the organism studied; row order is not kept.

Column: 41598_2017_4961_MOESM2_ESM.xls-Supplementary_Data_file_songtc-Gene_set
Caption: Dataset 1
Genes (134): BCR, ARNT, MAP2K1, AGA, EIF4EBP1, PIK3C3, CAV2, CD2, NBN, ATR, CD1D, PDGFC, CST7, PRKAA1, CAV1, HRAS, TERT, CDKN2A, COL7A1, BAX, ADORA2A, AHNAK, ETV4, ALDH1A3, BCL6, VEGFD, COLEC12, PCNA, PPP3CA, ABL1, CSNK2A1, CD28, BMP1, APEX1, CNTN1, AKT1S1, CTNNB1, FUCA1, COXFA4L2, ATXN3, ADM, MMP10, GDF10, NFAT5, GPI, DLX2, ANGPTL4, BRCA1, MAPK1, TGFB1, FGF2, UBE2L6, CCL13, MLST8, ACVR1, CDKN1A, ACD, ADAMTS13, ARAF, GALNT1, ABCC5, GNPTAB, SMAD1, CD44, IL10, CASP9, POLR2D, AMBRA1, EDEM1, CYGB, CLC, ANKRD17, COL1A1, ADGRB1, B3GLCT, ST3GAL1, COL4A2, BDNF, ADAMTS1, APAF1, AMH, COX4I1, C3, PLA2G10, EEF1A1, HTATIP2, LAMA1, CS, IL10RB, ARNT2, MMP1, BMP2, CCR1, UQCRQ, EIF4B, CAB39, CCL11, CDC25A, ERAP1, INHA, ADAR, CALD1, CIB1, OGG1, CDC42, CCNA1, A4GNT, ATF2, ITGA1, PPP2R1A, CREBBP, BGLAP, ATP5PD, BRCA2, SDHA, CAT, CHUK, CD40LG, CHEK1, ATM, BMP10, BCL2, B3GNT3, TLR1, ANGPT1, APC, MLH1, RTEL1, COL11A1, BIRC5, VCAN, AKT1, CEBPB, GANAB

Column: 41598_2017_4961_MOESM2_ESM.xls-Supplementary_Data_file_songtc-Unnamed_3
Caption: Dataset 1
Genes (150): GLB1, CCN2, FOXC2, UQCRC2, CDK2, CHGA, BMP7, BRIP1, CSF1, TLR3, IL1B, AQR, ACVR2A, C3, GNPTG, ANKRD17, MSTN, ARNT2, TYMP, SMAD2, B4GALT1, BCL2L1, B3GNT2, CCL2, KRT7, GDNF, CCNA2, ATRX, RRAGA, APP, CD44, HIF1A, COX6A2, ENG, B3GNT4, IL1R1, EDEM2, GDF11, FUCA2, MAP2K2, BRCA2, CHUK, MTOR, E2F1, HTATIP2, MMP11, ATR, ELK1, GRB2, LAMA2, DR1, BCL2, CAV2, PRKCA, CSTB, BID, CDKN1B, NDUFA12, CDKN2B, XRCC6, SDHB, BMP2, ITGA2, IL18, HK2, C4A, COL12A1, AKT1, PPP2R1B, NFATC1, ESR1, OIP5, ANOS1, CYGB, CTBP1, CCR1, HIPK2, CDK1, ATP5PB, RPA2, NRG1, IGF1, APEX2, ACLY, CAB39, PRKAA2, MECOM, BAD, BAX, MMP2, PLA2G12A, ANGPT2, COL1A2, POT1, MBD4, B3GLCT, PGLYRP1, BRCA1, CD4, CTNNB1, TGFB2, CCL13, ADA2, FLT1, PDGFRA, CCNH, BRAF, TEP1, BLM, ST3GAL2, PDIA2, EGF, CASP1, KRAS, FEN1, EIF4B, BMI1, BIRC5, CD40, CDKN1A, ANGPTL4, ADAMTS13, REV3L, H2BC12, CREB1, CHEK2, BCL2A1, BMP1, COL7A1, INHBA, EGR1, CAB39L, CSPG5, ATG12, EPO, CDC42, EIF4EBP2, CD3D, CTSK, LYVE1, AKT2, CDH1, DMBT1, BMP3, PPP3CB, CRP, MLH3, GALNT10, CDKN2A, EIF4E

Column: 41598_2017_4961_MOESM2_ESM.xls-Supplementary_Data_file_songtc-Unnamed_4
Caption: Dataset 1
Genes (160): DDB1, EGFR, COL11A1, IL22, PGLYRP1, IL10, ANPEP, BRCA1, KRT19, TIMP3, EREG, CCNH, BMP3, GSK3B, NAGPA, MAPK3, FANCG, PRKCB, CASP8, FOS, MAPK1, ACVRL1, EIF4E, TLR1, ECM1, CASP9, ITGA3, CD80, ATG16L1, RRAGB, PPP3CC, BMP7, IGFBP3, BTG2, HAS1, NRG2, BIRC5, NOS3, BMP2, NFATC2, HBEGF, CDKN2A, B3GNT8, CCNE2, DKC1, TLR4, HEXA, BMP4, FASLG, GALNT11, GPX1, CAB39L, MSH2, CALD1, ST6GAL1, ITGB5, CCNB2, HBB, ACO2, MTA1, B3GNT3, DCLRE1C, DAPK3, RAC1, GNRH1, C3AR1, DDIT4, LAMA3, KSR1, NFAT5, EP300, TGFB3, CTSL, MAP2K3, EDEM3, NRAS, BCL2L1, DDIT3, CASP1, RPTOR, CASP4, PLA2G12B, XRCC6, POLB, THBS1, APC, USP1, INHBB, RAP1A, NDUFS4, COL15A1, SDHC, CDKN2B, DSP, CIDEA, ENO1, CXCL1, MMP13, CREBBP, ITGA1, CDKN1A, ADAMTS8, LCT, ERBB2, CSF2, CDC25A, SMAD3, ALDH1A3, FOXO1, LAMA1, IL18RAP, MPG, BRCA2, IGF1, RAD21, POFUT4, B4GALT1, COX6B1, COL14A1, EGF, CYC1, COL2A1, TERF1, CCNB1, PGLYRP2, PIAS1, DLK1, PRKAB1, CHEK1, CCL16, XRCC5, CCR2, AGTPBP1, AKT3, CD3E, CDH1, ALDOA, GUSB, B4GALT2, ATG12, LIG1, PRKAA1, MAP1B, EXO1, KRAS, FOXC2, DMC1, CCND1, PPP2CA, IL1RAP, ST6GALNAC1, FLT4, JAG1, ATP6V1D, EIF4EBP1, GRB2, CTNNB1, CCNO, HRAS, MMP3

Column: 41598_2017_4961_MOESM2_ESM.xls-Supplementary_Data_file_songtc-Unnamed_5
Caption: Dataset 1
Genes (165): TGFB3, LIG3, CD82, TERF2IP, ACO1, CSF3, ATP6V1E2, COL3A1, PTGS2, CRADD, ITGA2, MLST8, DMC1, COL5A1, LAMA4, RPA2, MAP3K1, NFATC3, COX7C, NDUFA5, COL16A1, CDH11, HMOX1, PCNA, BRCA1, UQCR10, RHOA, NFATC1, MAPK1, FGFBP1, HAS1, IL1B, ATG5, B3GNT4, TERF1, NFKBIA, MUTYH, RAC1, FUT8, MMP1, NRG3, B3GNT8, IGFBP3, CXCL10, ST6GALNAC1, H2AC8, MAN2B1, TGFB1, CCNG2, IGF1, ITGA4, MAPK6, CCL17, FGF1, CDC42, FGF11, MAP2K1, CASP1, ISG15, ICAM1, MGMT, ATP23, INHA, SMARCA5, HLA-DRA, GRB2, TNFSF10, EGFR, HRAS, CCL2, SMAD4, RRAGC, B4GALT3, FLT3LG, PGLYRP3, IL6, GSC, CDH2, IL22RA2, HSPA5, PGLYRP2, CDK7, B4GALT2, ERBB2, COL15A1, TYMP, CAMK2N1, PLA2G1B, SDHD, EIF4G1, FN1, CTNNB1, KDR, B4GALT5, CCR3, GADD45A, PPP2R2B, CDK4, BMP3, ITGB7, HSPA4, TLR6, CCND1, CAV2, TLR3, RPL28, COL14A1, MAN1A1, EIF4EBP2, ESR1, HK2, CDKN1A, CDH1, ATG4A, PIK3CA, EP300, CD3G, MMP7, TIMP1, HEXB, MSH3, MAP2K4, CASP2, BTK, BMP4, NBN, AMHR2, PLEK2, EIF4EBP1, CCNB2, IL23R, CCNH, DKC1, INS, HIF1A, COL1A1, BMP5, GNA11, E2F1, PPP3R1, PRKCE, FEN1, IL10, TLR4, MAPK11, FOXO3, CCNA2, IPCEF1, ALDOB, LAMA2, CCNE1, C4A, MYC, MLH1, ACTL6A, IL1A, IGF2, DDIT4, DDIT4L, GALNT12, CHEK2, CDKN2A, MMP2, BTG2, PRKAB2

Column: 41598_2017_4961_MOESM2_ESM.xls-Supplementary_Data_file_songtc-Unnamed_6
Caption: Dataset 1
Genes (167): ILK, AKT1, MRE11, CTNNB1, B4GALT5, POFUT1, MAP2K2, MAN1A2, MYCL, EPAS1, DDB1, RPL32, CDH2, KISS1, H2BC11, CDK4, ITGA5, MLH3, DDIT4L, ATP5F1E, HIF1AN, INHA, MYBL2, HAT1, SPP1, PTPA, CD4, RAD1, LIG1, GALNT13, LAMA5, PEA15, LAMA3, BMP6, PPP3R2, ITGA1, B4GALT1, MAPK12, MAPK7, H2AX, MMP3, EIF4G1, MLH1, MT-ND5, CDKN2A, NTHL1, FGF2, ELK1, EREG, BMPR1A, CD14, CCL19, CCR4, PRKCG, COL5A2, INSR, CREBBP, TGFB1I1, TLR6, CCNH, MYC, CDH6, GML, ST8SIA2, CCL11, LIG4, MSH2, GRB10, UQCRFS1, B4GALT3, RAC2, CCND1, MITF, TNNT1, IGF2, TP53, BMP4, RPA1, GADD45G, ITGA3, HRAS, NOS2, UBB, ATG4B, GADD45A, COL16A1, FGF13, CDK2, CASP8, TERF2, EI24, VEGFA, ECE1, PRKAG1, TLR1, BAD, IDH1, CDK7, COL5A1, H2BC12, IL10, RRAGD, SMAD2, WASL, NRP1, MMP8, HIPK2, MSH4, PPP2CA, NFATC2, HGF, RAD18, ERCC1, MT-CO1, PLA2G2A, COL1A2, IGF1, CCL22, MAPK3, KITLG, MAP3K2, BMP5, CCNB1, KRAS, MPG, MDM2, IL6R, IFNG, PGLYRP3, RAC1, FOS, MMP10, SMAD5, TLR8, IKBKB, IL1RN, IL1B, MOGS, TLR4, INHBA, TIMP2, HMGN1, HIF1A, ALDOC, HSPB1, IGF1R, TNKS, NFATC4, C1GALT1, SH2D2A, MAPKAP1, CXCL3, E2F1, DKK1, COL6A2, MTOR, CRIPTO, B3GNT8, DEPTOR, PIK3CB, HAS2, GRB2, HDAC1, NF1, ITGB1, CDKN2B, IQGAP1

Column: 41598_2017_4961_MOESM2_ESM.xls-Supplementary_Data_file_songtc-Unnamed_7
Caption: Dataset 1
Genes (158): ATP6V0B, IL1A, C1GALT1C1, MAN1B1, POLD1, DKC1, ERCC1, NFKB1, BMPR1B, BDNF, EGFR, PRKAA1, UBC, BAK1, C1GALT1, NRP2, IKBKB, COL3A1, CDK4, CALR, MMP11, RB1, BMP5, STAT1, FZD7, PRKCSH, FGF7, NME2, FGF1, METAP2, PLAU, APC, E2F1, KIT, FKBP1A, ILK, VIM, PIK3CD, NF2, IPCEF1, FADD, PDPK1, NRAS, NF1, CCND2, FGF6, COX5B, INHBA, GML, TGFBI, RHOA, APOA2, MUTYH, PLA2G2D, BMP7, DCLRE1B, CRY1, HAS3, BMP6, PRKAG2, DDB2, CD7, ITGA4, GLB1, MAPK8, ERCC4, SPHK1, TLR6, NBN, RPS6KA1, NFATC3, GALNT14, POFUT2, SNAI1, TIMP3, KAT5, RPS6, PML, ST8SIA3, MMP7, ETS1, CHEK1, TINF2, DNMT1, CCR7, NOTCH1, KRT19, GTSE1, RAF1, CCL3, MRE11, CDKN1A, ITGA6, MYO1C, TP53, ID1, IL2, DEPTOR, RFC1, FAT1, GCNT1, HRAS, PEA15, IDH2, MMP9, FGF14, MTOR, CTNND1, IL1R1, POLA1, HMOX1, PCNA, MSH2, LAMB1, SFTPD, LIG1, ATG4C, HTATIP2, HNRNPA2B1, CDC25C, OGG1, FANCG, UQCRC1, COL1A1, MSH5, CTNNB1, CXCR1, MAP2K1, IGF1R, EP300, GRB2, COL6A1, PPP2R2B, CCL13, CXCL5, IRS1, CDKN3, NDUFB9, RBBP8, ENO1, B4GALT2, MAP2K5, COL5A3, MT3, E2F3, IGF1, JAG1, XRCC1, CCL2, JAK2, RPS2, MAPK13, MAP3K3, IL10, JUN, COL1A2, ITGA2, TLR3

Column: 41598_2017_4961_MOESM2_ESM.xls-Supplementary_Data_file_songtc-Unnamed_8
Caption: Dataset 1
Genes (153): MAP3K4, COL24A1, PDPK1, HSPB1, MMP12, IL4, BAX, PLA2G2E, TGFB1, HEXA, MYC, TP53, MITF, NME1, B4GALT3, ATG4D, CXCR2, LAMB2, BMP8B, KRIT1, NDUFA13, NOS2, THBS2, DSP, MAP2K2, CXCL8, RICTOR, MAPK14, COL5A2, MAP2K1, LAMB3, FASLG, TLR6, CSPG5, CDK6, PIDD1, UNG, IGF1R, ELK1, PTEN, PRKDC, KIT, ATP6V0E1, GCNT3, BMP7, BGLAP, MCL1, FGF2, GALNT2, PCNA, BMPR2, HSPA1L, MMP10, PROC, MYBL2, RPA1, BRMS1, FOS, HK2, PRC1, DKC1, PTPA, BMP6, H2AZ1, RUNX1, COX7A2L, CXCR4, EPAS1, ITGB1, CCL7, ERCC1, ICAM1, CCND3, PRKAA2, COL3A1, GALNT1, TOP3A, PIK3CG, VEGFD, COL4A2, RARA, PARP1, APEX1, HUS1, GNG11, CCL16, ULK1, PRKAA1, INS, ITGA3, E2F1, ENO3, RPA3, PRKAG3, CCL21, ETS2, IDH3B, CXCL6, MSH3, NF2, MAP2K6, MTOR, NEIL1, MSH6, SOX10, ITGA5, MAPK1, FEN1, MSN, TBX2, NR4A3, EIF2AK2, PSMB3, IP6K3, FGF17, HNRNPD, MT3, NRG2, COL7A1, SMC1A, MAPK9, PRKCA, FKBP1A, GADD45A, HGF, RPS7, MAN1C1, SPHK2, JUN, PIK3C3, UQCRHL, NFATC4, FXYD5, SLC2A1, CD80, ERBB3, GML, IL18, LEFTY1, TLR8, CDKN2A, MMP9, ERCC2, FKBP6, NME4, RPS6KA2, ITGA7, CDKN1C, PDGFC, SHC2, ST8SIA4, IL1R2, RPS6KB1

Column: 41598_2017_4961_MOESM2_ESM.xls-Supplementary_Data_file_songtc-Unnamed_9
Caption: Dataset 1
Genes (139): LAMC1, MAP2K7, LEFTY2, COX6B2, GSC, MST1R, FGFBP1, PLA2G2F, ATP4B, COL5A2, TFPT, REC8, PMS1, CXCL1, CD40, HSP90AA1, CCNE1, HEXB, NOS2, MAP2K4, RPS6KA5, ATG5, FGF19, JAK2, CD14, PCNA, ST8SIA6, MAPK3, GALNT10, ERBB3, RAC1, ADM, MAN2A1, IRS1, IDH3G, TP53AIP1, NOTCH1, IL1RAP, KRAS, CDKN2B, CCL22, EDEM1, TGFB1, ESR1, FKBP8, ITGA7, CAT, NFKB1, PIK3R1, IL1A, CCL17, MSH2, SLC2A4, RPA2, FOXO3, INSR, PRKCB, SRC, RPS6, EPO, MT-CYB, TOP3B, PRKAB1, MMP13, JUN, ZNRD2, GTF2H1, ITGB5, NEIL2, TIMP2, PCBP4, IGF1R, GJA1, MPG, COL1A1, CXCR4, CXCL9, COL5A1, TNF, RPA3, CTNNB1, PIK3CA, RAD21, ILK, MAPK10, THBS3, ITGA6, PGF, BCL2, POLD1, MMP11, PDK1, MLH1, COL8A1, MAP2K6, GALNT3, LAMB3, MCL1, MAP4K1, BMP7, NTF3, MRE11, AMH, GCNT4, ARNT2, IL18, TP53, FHIT, CD1D, CXCR1, ULK2, GAR1, JUNB, COL26A1, VEGFD, TBX3, ITGA8, BMP4, SMAD2, MAPK1, RPS6KB2, NDUFV3, RB1, CCR2, NME2, VEGFA, ITGA4, CD86, CDKN1A, ERCC2, MUTYH, MGMT, MAPK14, IFNB1, ENO2, KAT2B, RASSF1, CD2, CDKN2A

Column: 41598_2017_4961_MOESM2_ESM.xls-Supplementary_Data_file_songtc-Unnamed_10
Caption: Dataset 1
Genes (130): ATP23, N4BP2, NPY, IFNB1, JAG1, FOXC2, CXCR2, UBB, MGAT1, IFNA1, IGF1, F11R, KRAS, SIAH1, NHP2, FGF11, NUCLEOLIN, CDKN2C, LIF, MAPK12, GALNT11, COL9A1, DSC2, GNA11, HMMR, IL1RAPL2, UQCR11, ANGPTL4, RAD50, HIF1A, SNAI2, CLEC3B, AGPAT2, TIMP3, NUDT13, CCL23, RAPGEF1, MYC, MMP14, CD8A, CDKN3, ATP6V0C, NODAL, PRKAB2, GDF2, LMNA, SPARC, MAPK3, IDH3A, RGS2, NF1, PRKCE, MPG, PLOD3, ETS1, MAP2K7, BMP8B, TNF, IL6, TNFRSF1A, CDKN2A, JUN, PFKFB1, LAMB4, BRCA1, FN1, RELA, PDK2, IRS1, FAS, ITGB7, MSH2, ITGA9, TGFB2, MMP12, PMS2, BIRC5, PCNA, AIFM1, CCL19, VCAN, IL1B, NEIL3, FGF2, MAPK11, MTSS1, CDK2, PIK3CB, PNN, CCR7, RPA1, MAPKAPK2, ITGA5, ITGA7, ERCC3, FOXD3, COX5A, GSK3B, ST3GAL1, JUNB, VEGFA, PIK3R2, CYGB, MDM2, RORB, PCBP4, COL1A2, IGFBP3, PLA2G3, FLT1, MTCP1, RPS6KA1, EDEM2, INHBA, MAN2A2, SPP1, VCAM1, BHLHE40, SSTR2, COL6A1, CXCR4, AKT1, TP53, GTF2H2, RPA2, BCL2L1, ATG9A, GALNT4, MOS, NDUFB6

Column: 41598_2017_4961_MOESM2_ESM.xls-Supplementary_Data_file_songtc-Unnamed_11
Caption: Dataset 1
Genes (131): TPP1, COL9A2, CITED2, COXFA4, ITGA10, MMP15, TH, GDF3, CD40LG, PLA2G4A, PGF, ATG9B, JAG1, FN1, TIMP4, MMP13, MAN2B1, COL3A1, POLD1, SYK, RAD51, PABPC1, CD55, CCL2, CHGA, VEGFB, CREBBP, UBC, FGF13, PFKFB2, IGF1, OGDHL, CDKN2D, CSF1, CDK4, POLD2, IGFBP3, H2AC8, IL10, IFNB1, STN1, TGFB3, PRKCG, PRKAG1, BECN1, EDEM3, LAMC1, NBN, IRAK1, IL38, PRKAA1, PDK1, SIRT1, FOXC2, SMAD3, MAP4K1, RUNX3, IGHMBP2, IL36R, RPRM, CCN2, RPS6KA2, IGFBP4, PMS1, PIK3R3, MST1, EGFR, E2F1, FGF5, IL12B, MDM2, UQCRH, HYAL1, PIK3CD, ATP6V0D1, CD40, DCTN2, CD8B, ANGPTL4, NTHL1, GALNT12, MYC, MSH3, TP73, ERCC4, RAF1, HIC1, VEGFA, VHL, ST3GAL2, PRKCA, SMAD4, PTEN, LTBP1, TLR10, MGAT2, GPX1, COX6C, MAP2K1, PPP1R15A, PTTG1, POLD3, ITGA6, HIF1A, H2AX, FEN1, CRIPTO, MAPK12, SNAI3, JUND, COL6A2, MAPK1, PPM1D, NR0B1, TNC, NOP10, MAPKAPK3, OCLN, LTBP4, CCL24, TNF, ITGA8, PCBP4, NF2, CASP1, PDGFRB, RAD52, FOS, PDK2, RARA, GALNT6

Column: 41598_2017_4961_MOESM2_ESM.xls-Supplementary_Data_file_songtc-Unnamed_12
Caption: Dataset 1
Genes (128): TNFRSF10D, NR0B1, POLD2, TNFRSF10B, BECN1, BID, VEGFA, PAK1, OGDH, IL18, TP63, PFKFB3, IGF2, CSPG5, PCNA, RPA3, ATP6V1B1, RAD51C, UQCRB, MMP14, NDUFS5, ENO1, SAE1, IFNG, RUNX1, CHEK1, FASLG, ITGA7, PRKAG2, GDF5, CTNNA1, PDPK1, SOX10, MANBA, COL9A3, PARP1, RAC1, GDF11, HRAS, MMP16, RPS6KA1, ERBB3, ABL1, LTBP1, IKBKB, VEGFC, KDR, ITGA11, TNNT1, TWIST1, MT-CO3, FZD7, RHOA, STAB2, SMURF1, PDK1, IL1B, OGG1, TP53, MAPK3, CCL21, IGF2R, CRP, PRKCA, LIG4, TREX1, LAMC2, ERCC5, FOXD3, MST1, MDM4, ILK, ITGAL, VTN, HGF, DESI1, FGF14, SPTBN1, ST8SIA6, IL1RN, KIT, PIK3CG, RPS6KA5, NME1, IL2, IPCEF1, PLA2G4B, IL6, TGFB1, CDK6, MSH6, CCL3, MAX, COL7A1, BAX, CREG1, MYD88, MYCN, RHEB, PMS2, HIF3A, PRKAA2, TERT, COL1A1, GALNT13, PPP1R15A, S100A4, LIG1, N4BP2, GNG11, TCF20, TP53BP2, PIK3R5, NGF, NPM1, PURA, COL4A2, SESN1, PDK2, MAPK13, MGAT3, IL10, VEGFB, CLEC7A, FUCA1, GALNT7, PPARA, RAD21

Column: 41598_2017_4961_MOESM2_ESM.xls-Supplementary_Data_file_songtc-Unnamed_13
Caption: Dataset 1
Genes (108): PIK3CA, PARP1, RAF1, RAD17, MEN1, LAMA5, CHEK2, CCL4, LTBP2, NRAS, ICOSLG, RAD51B, MEF2C, ITGAD, PFKFB4, MAPK14, RGS2, RFC4, AKT1, COX7A1, TP53, TRAF2, GALNT8, MNAT1, PIF1, IL6, FUCA2, GPI, GALNT14, STAT3, VEGFC, RPS6KB1, DAPK3, TSHR, IGF1, PTEN, ITGAM, PLA2G5, RPA2, EPO, GDNF, F11R, SMAD4, ITGA8, MMP2, LAMC3, GSK3B, NODAL, NF1, LIG3, PMS2, HIC1, PRKAA1, VEGFA, H2AC7, HPSE, RHEB, COL8A1, WNT11, MGAT4A, SLC9A1, FN1, MRE11, SHC1, CD44, MMP15, ARNT2, PDK2, HMOX1, CX3CL1, FGF17, ITGB5, XRCC5, NDUFA11, GABARAP, KITLG, DLST, TSC1, JAG1, SESN2, WRAP53, H2BC11, MAPK8, NFKB1, TYMP, PRKAB1, PRKAG3, NBN, GDF6, EP300, CXCR5, COL12A1, IL1A, NME2, GSC, CDKN1A, CTNNB1, CCL22, STAT1, SMAD1, ITGA5, IL1B, ERCC6, ATP5F1D, IL22, BNIP3, IL18, PDPK1

Column: 41598_2017_4961_MOESM2_ESM.xls-Supplementary_Data_file_songtc-Unnamed_14
Caption: Dataset 1
Genes (105): PIK3C2A, SOS1, TOLLIP, PARP2, RARA, MAPK8, TGFB1, EPAS1, KAT2B, BCL2, ITGA7, IGFBP4, ERCC8, DLD, SGK1, POLA1, TP73, VEGFC, VEGFA, ITGAE, RAD51D, MST1R, E2F1, ITGAL, RPS6KA1, MGAT4B, RFC2, CCL5, RAD9A, POFUT4, GALNT2, WT1, MT-ND6, MMP3, MGMT, LBP, CTNND2, NRP1, PRKCA, GPI, SMAD3, PRKAB2, CA1, MKNK1, POLD3, ERCC2, COL14A1, JUN, IGFBP1, ITGB7, FGF19, PTEN, PLAU, H2BC17, TSC1, ATP6AP1, COX7B, SLX4, CASP3, PTPN11, TADA3, SPP1, MCL1, GAPDH, TCF3, GDF7, PCNA, LTBP4, CHD4, STK11, GALNT9, PIK3CG, RAC1, POT1, PIK3C3, CDKN1B, ITGAV, PLA2G6, MIF, NUDT2, RIF1, PTK2, HDAC4, CCL23, EREG, JAG1, SMAD2, IGF2, OGG1, PDK1, IL6, FN1, WNT5A, NTHL1, TGFB1I1, RPS6KB2, IRF4, HYAL2, IL1B, IL23A, BRCA2, IL1A, MMP16, ID1, GABARAPL1

Column: 41598_2017_4961_MOESM2_ESM.xls-Supplementary_Data_file_songtc-Unnamed_15
Caption: Dataset 1
Genes (96): IGFBP1, GAPDHS, JUNB, TNF, MT3, IGF1R, VHL, ITGB1, THPO, FUT8, TGFBR1, PARP3, ERCC1, DLX2, RPA1, CDKN1C, PTEN, KIF13B, E2F3, STRADB, TP53, COL16A1, SUCLG1, TSC2, VIM, CCL24, POLD4, ITGB3, SIRT2, TGFBI, H2AZ1, NRP2, NDUFB7, RBL2, TIRAP, MMP17, TREX1, FOXC2, TFPI2, FGF2, KRT14, SERPINE1, MLH1, TP53BP2, TDG, GNRH1, HIF1A, CCL7, RFC1, EP300, CD44, PIK3CA, EGF, ITGAL, GALNT16, PPM1D, LIG1, MT-ATP6, GALNT3, GABARAPL2, SMAD3, C5, FN1, IL1A, MYC, RAF1, TP63, MGAT4C, IL6, FGF1, JUN, ITGA5, RPS6KA2, RAD52, RB1, EWSR1, MMP7, SFN, YWHAH, CASP8, COX8C, IL3, SESN1, IGF1, VEGFA, HDAC5, PLCG1, ITGAM, MET, PRKAG1, ANOS1, PIK3R1, PRKDC, MDK, NODAL, TCF4

Column: 41598_2017_4961_MOESM2_ESM.xls-Supplementary_Data_file_songtc-Unnamed_16
Caption: Dataset 1
Genes (88): XRCC1, FGF5, POLB, COL19A1, POLD3, SESN1, TWIST1, INHA, IGFBP3, RAD51, ITGAV, CDKN1B, FGF2, MMS19, GPI, HGF, RPS6KB1, RET, PCNA, TNF, PRKAG2, NPY, IRGM, PTGES3, ATP6V0E2, ANOS1, SIRT6, PIK3R2, ILK, NDUFA2, DAPK3, COX8A, PGF, SUMO1, C8A, TSPAN13, TP53, HDAC7, MMP8, HIF3A, POLD1, ADORA2A, SMAD2, JUND, PNKP, CDKN2A, MMP19, TLR4, MGAT5, ITGB2, JUNB, CCL3, MAP3K20, EXO1, IL1B, SHC1, MOS, TSC1, NCK1, NFATC4, SUCLG2, SPARC, GALNTL5, MITF, CCL8, IL1A, NF1, IL6ST, GALNT4, NOS2, PLCG2, PDGFRB, ERCC4, RFC5, RPSA, LTA, RASA1, PIK3CB, RAD54L, GANAB, PTK2, IGF1, AMH, SMAD4, RPS6KA5, ITGAM, IL6, ETS1

Column: 41598_2017_4961_MOESM2_ESM.xls-Supplementary_Data_file_songtc-Unnamed_17
Caption: Dataset 1
Genes (79): MMP9, EME1, CTNNA1, CD55, ITGB3, XRCC2, SH3PXD2A, IGF1, COL20A1, S1PR1, IL6, ITGB1, GLB1, ZEB1, IL6ST, HK1, PRKAG3, MYC, TOLLIP, NOS2, ING1, CCR3, RARA, KHSRP, TSC2, CDKN2A, NF2, ETS2, NDUFA6, PAK1, RAD1, FOXC2, MST1R, RAD50, TP53BP1, PIK3CD, MMP2, COX4I2, NCK2, GDF11, THBS1, LY96, IGF1R, IL38, LTB, GALNTL6, LAMA1, TGFB1, BMP1, MDM2, MYB, SMAD5, SMUG1, RFC3, GALNT6, SOS1, FGF22, PRPF40A, MMP19, SUCLA2, ITGA5, PLXDC1, RPA2, CXCL1, ATP4A, PRDX6, ITGAV, MAP1LC3A, SHC1, MGAT5B, HDAC9, POLR2C, TGFBR2, INHBA, H2BC3, KRAS, CCL4, PNKP, KIT
